Paper: PMC5023108
Source: Rummagene, which extracts columns of genes from supplementary tables. Genes are given as human symbols even where the study used another organism, and not in the table's order.

Column: pone.0162977.s004.docx-0-SYMBOL
Caption: NE cells. The list of DEGs in NE cells is shown in supplemental data (**S1**)  DEGs in NE cells.Up-regulated genes.(DOCX)  Click here for additional data file
Genes (152): ABLIM2, ALDH5A1, AMT, AMY1C, ARHGEF17, ATP10D, ATP9A, B3GALT4, BFSP1, BMERB1, C1QTNF3, C1R, C1S, CCDC191, CFAP251, CFAP70, CIRBP, CLSTN3, CLU, CLUL1, CMTM3, CNIH3, COL27A1, COL5A2, COMP, CPE, CPLX1, CPQ, CYB561A3, DENND2B, DHRS13, DMGDH, DMRTC1, DNAAF11, DNAJB2, DNAJC12, DTX3, EFCC1, ENO2, ENPP4, ENPP5, ETNK2, EXD3, FAM135A, FMO4, GAB3, GARNL3, GASK1B, GOLPH3L, GPA33, GRAMD4, GRB10, GRIK1, GSTM3, HS6ST2, IL1B, IQCN, IRX3, KANK1, LAMP2, LARP6, LZTS3, MAN1C1, MAPRE2, MARCHF1, MDGA1, MME, MORN5, MPP1, MROH8, MSRB3, MVP, N4BP2L2, NAB1, NBEA, NCAM2, NEFL, NELL2, NFIL3, NLGN1, NR3C2, NSG1, NTF4, OBSCN, OBSL1, OPRK1, PA2G4, PAM, PCDH11Y, PCDHB14, PCDHGA8, PDGFA, PEBP4, PERM1, PHF1, PLA2G2A, PLEKHB1, PNMA2, PPP2R5B, PRMT2, PRSS16, PYROXD2, RGS11, RHCE, RIMBP3, ROR2, SERHL2, SESN1, SEZ6L2, SH3BGRL, SI, SLC12A2, SLC26A11, SLC35F3, SLC60A1, SLC9B1, SLC9D1, SNRK, SORL1, SPINK2, SRGAP3, ST6GALNAC5, ST7, STBD1, STMN3, SUSD2, SUSD4, SUSD6, TECPR2, THBS4, THRA, TLL2, TMEM106B, TMEM170A, TMEM38B, TMEM59L, TNFRSF12A, TNFSF4, TRIQK, TRPC1, TSGA10, TSHZ3, TSLP, TSPOAP1, TXNIP, TYRP1, USP11, VIM, VWA5A, ZBTB4, ZMAT1, ZNF177

Column: pone.0162977.s006.docx-0-SYMBOL
Caption: enriched genes of “Anatomical_Structure_Development” and “Signal_Transduction” are shown in supplemental data (S2 Fig and **S3 Table**)  List of genes included in GO: BP "Anatomical_Structure_Development" and "Signal_Transduction" gene sets that are UP and DOWN-regulated in neuroendocrine cells.FC*: Fold change.(DOCX)  Click here for additional data file
Genes (37): ALDH5A1, BRCA1, CCNA2, CHEK1, CIT, COL5A2, COMP, ECT2, GPSM2, GRB10, GRIK1, GSTM3, HASPIN, HOMER2, IL1B, IMPA2, KRT19, MAPRE2, MDGA1, MPP1, NLGN1, NMU, NR3C2, NRGN, OPRK1, PCDHB14, PDGFA, PRMT2, RACGAP1, RGS11, ROR2, SNRK, SSH1, STMN3, THBS4, TIMM8A, TOP2A

Column: pone.0162977.s005.docx-0-SYMBOL
Caption: The list of DEGs in NE cells is shown in supplemental data (S1 and **S2**)  DEGs in NE cells.Down-regulated genes.(DOCX)  Click here for additional data file
Genes (239): AADAT, ADAM7, AGO2, ANLN, ARHGAP11A, ARHGEF39, ASF1B, ASPM, ATAD2, ATAD5, AUNIP, AURKA, AURKB, BCL2L12, BCL2L13, BDKRB1, BIRC5, BLM, BRCA1, BUB1, BUB3, BZW2, CCDC86, CCNA2, CCNB1, CCNB2, CDC20, CDC25A, CDC25C, CDC45, CDC6, CDCA2, CDCA3, CDCA5, CDCA7, CDCA8, CDKN3, CDT1, CENPA, CENPE, CENPF, CENPH, CENPM, CENPN, CENPU, CENPW, CEP55, CHAF1A, CHEK1, CIT, CLSPN, COQ3, CTSV, DBF4, DDIAS, DEPDC1B, DHFR, DHFR2, DHRS2, DIAPH3, DLAT, DLGAP5, DPH6, DSCC1, DTL, DYNLL2, E2F1, E2F2, E2F7, ECE2, ECT2, EIF5A, ELOVL7, ERVFRD-1, ESCO2, ESPL1, EXO1, EZH2, FAM111B, FANCD2, FANCI, FBXO10, FKBP5, FOXM1, GABPB2, GAL, GCLM, GGH, GINS2, GINS3, GLRX2, GNB4, GNPNAT1, GPSM2, GRPEL1, GTSE1, H2AC20, HASPIN, HAUS2, HELLS, HJURP, HMGB2, HMMR, HOMER2, IMPA2, INCENP, INSIG1, KIF11, KIF15, KIF18A, KIF20A, KIF23, KIF2C, KIF4A, KIFC1, KLHL7, KPNA2, KRT19, LDHA, LMNB1, LRG1, LRR1, MAD2L1, MAGOHB, MASTL, MCCC2, MCM10, MCM7, MCM8, MELK, MND1, MNS1, MSMB, MTFR2, MTHFD1L, MYBL2, NCAPG, NCAPH, NCS1, NDC1, NDC80, NEK2, NMU, NOP16, NRGN, NUDT1, NUF2, NUSAP1, OAZ3, OIP5, ORC6, PARPBP, PBK, PCGF5, PCLAF, PCNA, PDSS1, PGC, PIF1, PIGW, PIMREG, PKMYT1, PLK1, PMM2, POC1A, POLE2, POLE3, POP1, PPIF, PRIM1, PRIM2, PSMC3IP, PTMA, PTTG1, PTTG2, RACGAP1, RAD51AP1, RAD54L, RBM18, RC3H2, RCC1, RECQL4, RFC4, RFC5, RMI2, RRM2, RRP1B, RTKN2, RUMY1, SACK1D, SAPCD2, SCD, SEC22C, SGO1, SHCBP1, SKA2, SKA3, SLBP, SLC16A14, SLC25A33, SMC4, SNRPB, SNRPD1, SNX5, SPAG5, SPC24, SPC25, SPCS3, SSH1, ST6GALNAC1, TARP, TEDC2, TICRR, TIMM8A, TK1, TKT, TM4SF1, TMEM177, TMPO, TONSL, TOP2A, TPX2, TROAP, TTK, TUBA1B, TYMS, UBE2C, UBE2S, UBE3C, UCHL1, UCK2, UHRF1, WDR4, XPO4, XRCC2, ZNF367, ZNF695, ZWILCH, ZWINT
